Paper: PMC3589912
Gene lists read by software from the paper's tables and supplementary files (Rummagene). Names were converted to human gene symbols, whatever the organism studied; row order is not kept.

Column: v1.xml-Table_I-Gene_symbol
Genes (18): FOS, TYMS, IER2, BCL2, MMP9, RB1, IL1B, IL10, CDKN1B, CASP2, JUND, FGF9, CDKN1A, IL6, CCND1, GADD45A, CDKN2A, BAX
